Source: Rummagene, which extracts columns of genes from supplementary tables. Genes are given as human symbols even where the study used another organism, and not in the table's order.

Genes (13): EHMT1 EP300 EZH2 HDAC4 KAT6A KAT6B KDM5C KDM6A KMT2A KMT2D NSD1 NSD2 PHF8
Column: fgene-11-613098.nxml--Gene
Caption: of genetic alterations affecting distinct encoded products have been implicated in different neurological conditions (**Table 1**)  Developmental Disorders Caused by Mutations in Histone Modifying EnzymesHistone methyltransferasesKMT2AKMT2DNSD1NSD2EHMT1EZH2Histone DemethylasesKDM6AKDM5CPHF8Histone AcetyltransferasesCBPp300KAT6AKAT6BHistone DeacetylasesHDAC4

Paper: PMC7820808
